Paper: PMC11760599
Source: Rummagene, which extracts columns of genes from supplementary tables. Genes are given as human symbols even where the study used another organism, and not in the table's order.

Column: DataSheet2.pdf-0-Unnamed_0
Genes (18): KIR2DS1, TIGIT, CD14, NCAM1, KLRC2, ANPEP, B3GAT1, KLRK1, CD33, CD34, EOMES, KLRC1, PTPRC, FUT4, TBX21, CD226, SIGLEC7, NCR3

Column: DataSheet2.pdf-2-Mass_cytometry
Genes (9): NCR3, CD226, NCAM1, CD96, B3GAT1, KLRC1, CD8A, KLRK1, KLRC2

Column: DataSheet2.pdf-5-SERPINA1
Genes (45): CXCL8, VCAN, LILRA1, AIF1, CD4, NCF2, TGFBI, CSF1R, SULF2, C3, EPS8, MS4A7, TNFAIP2, CST3, PLXNB2, C5AR1, LILRA2, CD3G, CDKN1C, LRRC25, FCN1, RASGRP4, MAFB, LILRB2, PYGL, LRP1, CXCL16, PILRA, SLC11A1, PRAM1, HCK, CFD, NEURL1, TBC1D8, S100B, CKB, ADGRE1, LST1, ADAMTSL4, FMNL2, HK3, SLC1A7, DMXL2, PLAUR, MYOM2

Column: DataSheet2.pdf-6-C19orf38
Genes (46): EMILIN2, FGD4, MNDA, TLR2, RNF144B, ANPEP, LAIR2, LMO2, P2RX1, KIR3DL2, LRP12, ALDH3B1, PTP4A3, CCL3, ADAP2, CD86, KIR2DS4, ADGRE2, CLEC12A, CARD9, TCF7L2, MCTP1, CSF3R, DAPK1, PFKFB4, TRIB1, RBM47, NLRP3, SYNGR1, CD3D, SPI1, TKTL1, PRSS23, NINL, SORT1, LYZ, MN1, SLC31A2, IL3RA, RIN1, SLC7A7, CDH23, CHST15, GPBAR1, NFIL3, ERRFI1

Column: DataSheet2.pdf-7-SIGLEC10
Genes (45): DGKG, CEP295NL, INSR, CHD5, ETS2, DDR2, NCS1, CERCAM, ZNF703, IRAK3, ITSN1, MROH6, KIR3DL1, LRRK2, CXCR2, METRNL, ATL1, MYRF, LAYN, KIF19, CCL4, IGF2BP2, CEBPB, RBPMS2, DUSP8, SLC2A6, ZNF385A, ICAM4, TIMP1, HMOX1, GNAL, FGFBP2, MT2A, OSCAR, DOCK5, CST7, CADM1, NECTIN1, HES4, H1-0, TNFRSF1B, CSF2RB, DBN1, STARD8, ZNF683

Column: DataSheet2.pdf-8-SLC16A6
Genes (43): THBS1, PODN, BACH2, KLRC1, C3AR1, VWA7, SPTBN4, AKR1C3, GPR141, SORCS2, HAPLN3, OASL, GZMH, USP6NL, MZB1, TCEAL4, CCR1, TCF4, ID3, CYBB, PLEKHG1, E2F5, KLF4, ENC1, KIR2DL1, GOLM1, FCRL1, THNSL1, EXD2, HLA-DOA, PCDHGB6, LGMN, PRDM8, LDLR, SATB2, CD19, PDLIM1, F2R, ATF3, PCDHGB5, CABLES1, ZNF135, LAMA5

Column: DataSheet2.pdf-9-PMEPA1
Genes (39): DLL1, CCR5, HDAC9, TPD52, FMN1, PCDH9, FUT8, CRIP2, COL19A1, AFF3, TNFRSF13C, CCSER1, ABCG1, UBASH3A, ITGA3, EFHC2, PRKN, RASGRF2, ADAM19, SEMA7A, RASGRP3, EPHA4, ST14, HLA-DMB, FCER2, CD79A, GRAP, ABCB4, FHL1, RAB3IP, UST, SLC17A9, TPCN1, TNFRSF10A, AMPD3, RUBCNL, SLC9A7, HLA-DQA2, CARMIL2

Column: DataSheet2.pdf-10-FCRL2
Genes (45): SYNPO, CPNE5, ADAM28, MYO1E, CCND1, CD22, OSBPL10, TAS2R43, IGSF9B, SLC18B1, TMEM163, PCSK6, LRP5, TTC24, COBLL1, NIBAN3, NEIL1, LARGE2, PTPRK, TTN, CASK, CNKSR2, BANK1, CCDC141, PTPRS, INPP4B, TRABD2A, ADGRA3, POU2AF1, SELL, PAX5, KIT, EBF1, ATP1B1, GPR183, MICAL3, TLR10, INF2, NAV2, RALGPS2, MS4A1, PEG10, BTLA, STRBP, BLK

Column: DataSheet2.pdf-11-ARHGAP42
Genes (45): AXIN2, SCML1, FCRL5, KLF8, LSR, FAM111B, MYO7A, CXCR3, SH2D3A, NELL2, LTB, CD27, COL4A3, GSTM1, CCR7, CELSR1, PTK2, GZMK, BEND5, ZEB1, IL7R, CRACR2B, CAPG, HOOK1, CDHR1, NBEA, MYC, CARMIL1, LEF1, ANK3, HVCN1, KIF26B, DPP4, RUNX2, BLNK, STYK1, MCF2L, NCAM1, PATJ, JHY, STAP1, RCAN3, COL1A1, SLC4A10, PPP1R9A

Column: DataSheet2.pdf-12-CNR2
Genes (10): ITGA1, CEP170B, PACSIN1, IGFBP4, PAWR, COL4A4, TNFRSF11A, ZMAT4, ANO9, DTX1

Column: DataSheet2.pdf-13-C5AR1
Genes (45): LMO2, CXCL8, ZNF703, LRP1, AIF1, LILRA1, HMOX1, CD86, CFD, FCN1, HK3, PLAUR, TNFAIP2, MPO, NCF2, ADAMTSL4, FMNL2, CXCL16, SLC11A1, MS4A7, LILRA2, LST1, NEURL1, EMILIN2, CHST15, LRRC25, SERPINA1, SIGLEC10, CDKN1C, TRIB1, TBC1D8, MAFB, PLXNB2, RNF144B, CSF1R, CKB, C3, SLC7A7, RASGRP4, LILRB2, PYGL, ANPEP, ADGRE1, DOK3, SPI1

Column: DataSheet2.pdf-14-PDK4
Genes (45): ADAP2, SNED1, PTP4A3, TGFBI, PRAM1, LYL1, MGLL, TCF7L2, ALOX5, SLC29A1, P2RX1, DAPK1, H1-0, RRAS, CARD9, ARHGEF11, CAMKK1, SLC15A3, JUP, CAMK1, GRK3, MARCKS, RBM47, ETS2, FGD4, TIMP1, SULF2, TIAM2, CD3G, DMXL2, TIMP2, LRRK1, CD3D, PFKFB4, OSCAR, SLC2A6, TMEM63C, HCK, CYBB, IFNGR2, CDH23, MMP17, STARD8, IL3RA, CD4

Column: DataSheet2.pdf-15-PECAM1
Genes (45): CEP295NL, MCTP1, CEBPB, FGD2, PNKD, MN1, KYNU, NR1D1, CST3, CSF3R, NDST1, ABCA1, CPVL, NLRP3, MT2A, ANXA5, S100B, SLC31A2, RIN1, LRRK2, PPARGC1B, BTK, HAL, ITSN1, PDLIM7, RAB31, FCGR3A, FAM110A, HSPA6, NPL, COTL1, MYO7B, EVI5, ALDH3B1, DGKG, EPS8, PPM1N, INSR, MYOM2, TYMP, KCNQ1, CLEC12A, C19orf38, TAGLN, MNDA

Column: DataSheet2.pdf-16-NRXN2
Genes (45): CORO1B, CD300C, LILRB1, FCGRT, JPT1, CX3CR1, DBP, ZNF385A, KRT72, VCAN, SLC30A1, SORT1, IQSEC2, CEBPA, CDC42BPB, ACSS2, TNFSF13B, SAMD4A, SLC1A7, PLEKHO2, PTGS1, SOD2, ZNF467, TESC, JAML, WARS1, GAB2, ARAP3, C3AR1, MROH6, ITPRIPL2, GNB4, TKT, ATP6V0A1, CBFA2T3, S100A11, REPS2, CPPED1, SCO2, PILRA, MPEG1, CHD5, MAP3K20, GABBR1, CERCAM

Column: DataSheet2.pdf-17-FGD6
Genes (44): ATOSB, CXCR2, FGFBP2, RRAGD, KCNH3, RYR1, TBXAS1, RAB3D, BASP1, TNS3, LYZ, E2F1, PSAP, LAG3, FCGR2C, TMEM273, PLCL1, PDGFRB, CR1, RNF207, SEMA4A, PLK3, PALLD, KCNN4, TLR7, CALHM2, HPGD, KRT73, PTPN6, FADS2, ACRBP, BCL2A1, IFITM3, CLCF1, CMKLR1, GLUL, VSIR, PRSS23, MBOAT1, PCDH1, RTL5, MTSS1, IMPDH1, DGKK

Column: DataSheet2.pdf-18-ANXA2
Genes (43): TRIP10, MAPK7, LEF1, ADAM19, NBEA, GPR25, KIF19, ZFYVE21, SYNPO, XCL2, BMF, ZNF683, MPZL3, SYNGR3, MZB1, TNFSF9, AKR1C3, CXCR3, TCF7, OSGIN1, COBLL1, FHL1, BCAR3, STAP1, NAV2, MED12L, CPNE5, MAPKAPK3, LARGE1, PRDM8, XCL1, RHOC, PTK2, FCRL6, CTNNA1, MDGA1, HOXA5, CD27, ID1, CD180, CD82, GEM, CLMN

Column: DataSheet2.pdf-19-CNKSR2
Genes (44): STYK1, ITGA1, DPP4, RIC3, CNR2, INPP4B, ITM2C, DLGAP3, AQP3, DERL3, TTC24, PHEX, LRP5, COL4A3, COL1A1, KIF26B, TTN, GPR183, ZEB1, RUNX2, KIT, BACH2, MCC, LARGE2, MYO7A, STARD10, ADCY3, SLC41A2, PTPRS, CCDC141, PCDH9, ZC3H12B, CCR7, COL4A4, MICAL3, AXIN2, CEP170B, SERPINE1, PAWR, DUSP4, NFIX, BAIAP3, PPP1R9A, NELL2

Column: DataSheet2.pdf-20-GZMK
Genes (10): HAPLN3, CELSR1, DTX1, LSR, IGFBP4, TMEM163, TNFRSF11A, PACSIN1, IL7R, ANO9
